Paper: PMC5771206
Source: Rummagene, which extracts columns of genes from supplementary tables. Genes are given as human symbols even where the study used another organism, and not in the table's order.

Column: 12864_2017_4292_MOESM3_ESM.xls-DEGs_related_to_lipid_metabolis-Unnamed_9
Caption: and 90 d, certain DEGs related to lipid metabolism were rejected, and the remaining **3**  The DEGs related to lipid metabolism in both comparisons of 42 and 90 d between thigh and breast tissues. (XLS 55 kb)
Genes (35): WNT5A GDPD5 CRYL1 RXRA PIGA ABCG1 LPL ACSF3 ANXA2 ACSS2 ALDH3A2 CYP27A1 PLA2G6 PPARGC1A LDLR PLCL1 CPT2 ST8SIA6 SNX30 CEBPB PPARG THRSP FABP4 FABP3 PSAP APOLD1 RGS2 ANXA1 MSX2 CAV1 ESRRG KLF2 CD36 GRIK3 RBP7

Column: 12864_2017_4292_MOESM5_ESM.xls-The_specific_primers_for_q-QCR-The_specific_primers_for_q-PCR_in_this_study
Caption: were placed at or just outside of exon/exon junctions and listed in Additional file **5**  The specific primers for q-PCR in this study. (XLS 57 kb)
Genes (13): FABP3 RBP7 PLIN1 CPT2 LPL FABP4 LDLR KLF2 CEBPB PPARG PPARGC1A THRSP RXRA

Column: 12864_2017_4292_MOESM1_ESM.xls-DEGs-Unnamed_9
Caption: closely related, which also confirmed the reliability of the microarray data. For two comparisons, 5**1**  The DEGs using a cutoff of fold-change ≥1.5 in both comparisons of 42 and 90 d between thigh and breast tissues. (XLS 154 kb)
Genes (427): GPATCH2L EGLN3 CTTNBP2 GAL3ST2 SNAP47 HOXA11 ZNF385B VCAN PLOD2 TCFL5 COL5A2 BARX2 CNOT9 DPT FLNB ADAMTS2 CLSTN3 HABP4 ADPRHL1 CFAP58 ATP6V0A1 RGS2 GEMIN8 GFRA2 SERPINF2 SLC22A23 MYH6 BTBD9 PIEZO2 SNTB1 FGF4 NETO2 STYK1 UPB1 TMOD4 KDR DNAAF6 FGF12 NLN ST8SIA2 MACF1 SLC16A7 COQ5 AADACL4 LPL C5 GPR160 NDP TMEM200B SMOC1 ANXA2 TMEM200A TMTC1 LIFR UQCRQ DIPK1B CCDC92 POF1B MYOT CPM CCNG1 RPGRIP1L NGF HAS2 CIMIP1 RXRA LGI2 MPP7 HTRA3 GALNTL6 CEP15 SLC22A2 DPP7 RHD CHRDL1 PHKB SEMA3B COL6A3 CNKSR3 APOLD1 STK32A RASD2 BOD1 PTN TMOD1 HDAC11 PPARGC1A THRSP RPIA ZC3H12C TMEM108 GLIPR2 MRC2 PITX2 TMPRSS7 GART HOXA6 POSTN TFRC PTX3 TWIST2 RAB19 NR2F2 SIX2 NRP1 VAMP2 NOX1 NUP43 PRXL2A ATP1B1 CAV2 MAL2 KCNMA1 LMOD2 ECHS1 LMX1A FHL2 TMEM132C RASD1 ACSF3 CALM1 GPD2 OSTC VIP ASB8 COL19A1 EGR1 TNNT2 GDF3 ALDH1A1 ACOT13 SYBU ARHGAP28 CYP27A1 SLC4A7 BHLHE23 GALNT14 TM6SF1 WNT5A COL20A1 CREBL2 TMEM9 ADORA1 SIK1 LTBP1 GJB6 SLC25A26 FAM171B CFTR DET1 MAMDC2 MSX2 BRAP STAM PLCL1 ABLIM1 LHFPL6 OCRL CAB39L TBX19 TGFA PCP4 PON2 SOBP ACVR1C CYP4V2 ABCF2 TMEM151B PCNX4 DNAJA4 MID1IP1 TNXB SEMA3F NUAK2 MIB2 DLX5 FABP4 OBSCN COL8A1 POPDC3 PJVK DRC3 JMJD7-PLA2G4B FGL2 BPNT2 CRK MYL10 SPP1 HRAS CELF1 NRSN1 METTL6 SLC47A2 HS3ST1 WNT2B SFXN5 CYP1B1 PVALB SLC6A6 GRB10 WDTC1 RAB17 ACSS2 CELF2 SNCG SPON1 LRRC3B NUDT2 HOXA7 DUSP1 CMBL ZZEF1 MSI1 LRRC17 IL10RB HHATL SLC35G1 HACD1 S100A11 LY96 CEP170B ABI3BP ITFG1 ELN RBP7 AP1S3 ITGA11 UBE2Q2 CDCA2 TAGLN3 LRRC8B PSAP UPP2 ACHE FGF13 DRD3 GSTO1 ANXA7 DUSP26 MYL3 PRTG EBF1 CSRNP3 DCX SNX30 ASPHD2 ITSN1 SNX16 BOC SLC43A3 FBN1 IQSEC1 FABP3 LDHB GJC2 PFKFB3 SGMS2 EDIL3 TTL AQP1 EMP2 KCNK1 FANCF HAGHL LRRC73 DOK5 SRBD1 ROR1 TMCC3 TBX22 ANXA1 KCND2 POLB PCMTD2 BMP7 KLF2 ARMC10 WWC2 CAV1 RNF4 SS18L1 SYNJ2 WFDC1 HOMER3 THBS3 MAT1A GDPD5 CABIN1 TMEM121 ST6GALNAC2 SSR2 RSPO3 DCN EMP1 SLC16A3 MCF2L PBLD CHAD CD36 COL22A1 GJD4 MYL2 MYBPC1 SCN5A DUSP15 LGALS1 HOMER2 CBLN2 MCCC1 CCDC141 TNNT3 AQP9 KDM1B NCS1 NEBL KCNIP1 NRIP1 RPS27L PRKAG3 CCN4 GGCT PITX1 MAK PRRX1 ADAM22 FNDC1 FSTL1 BZW2 CDH11 DPEP1 LDLR SVIL SH3RF3 SYNC PIGA TMED8 CRYL1 RELN TNFSF15 WNT11 ESRRG SLC25A47 RARRES2 MAP1B PITX3 ZNF385C MOSPD1 TGFBR2 CPT2 COCH ABAT ATP6V1G3 SERPINH1 MMP7 MIXL1 ATP2A2 CNGA3 SGPP2 POLA1 SEMA3D GRIK3 ACYP2 TGFBI ALDH3A2 NEK6 PDE10A CAMK2A FRMD3 LHX8 SLC19A1 MT-ND5 AHNAK2 ZRANB1 ST8SIA6 TJP2 SDC1 TIMP2 PTCHD1 VAV2 NRCAM SLC2A1 CLIP1 STK17A PKD2 ORC1 MYL12A FBLN1 STBD1 UBE4B HOXC9 PCDH19 STRADB GPM6A CR1L COL6A2 TPPP LMCD1 ESCO1 SETDB1 MMP17 IL7 CEBPB ARIH2 RNFT1 PTP4A1 ZNF512B ABCG1 VSNL1 DIO2 DNMT3B OTUD7A EDARADD RBM20 NHLRC3 LOXL2 GSTK1 ANKS3 KRT23 TNFAIP6 PLA2G6 RINT1 F13A1 SIAH1 BLVRA CBFB DPYSL3 ASB14

Column: 12864_2017_4292_MOESM4_ESM.xls-Common_DEGs_in_pathways-Unnamed_9
Caption: interaction, 5 commom DEGs (COL5A2, COL6A2, COL6A3, RELN and SPP1) were found (Additional file **4**)  The common DEGs involved in two pathways (ECM-receptor interaction and Focal adhesion) in this study. (XLS 40 kb)
Genes (5): RELN COL6A2 COL5A2 SPP1 COL6A3
